Gene lists read by software from the paper's tables and supplementary files (Rummagene). Names were converted to human gene symbols, whatever the organism studied; row order is not kept.

Genes (438): AADAT ABCC12 ACACA ACAT2 ACOT11 ACSL5 ADAM10 ADAM17 ADAM22 ADAM30 ADAMTSL1 ADAMTSL4 ADRA2B AFF3 AGTR2 AICDA ALG10 AMT ANGPT2 ANKRD23 ANKRD6 ARF6 ARHGEF6 ASAP2 ASAP3 ASCL3 ATF7IP ATP5F1E ATP5ME B3GAT1 BAIAP2 BEND2 BEND7 BEX2 BHMT2 BRIP1 BRK1 BSND BTAF1 BTRC C10orf88 C1QA CACNA1G CAPN14 CARD14 CARD6 CATSPERB CATSPERE CCDC186 CCDC88A CCL17 CCL4 CCT8L2 CD163L1 CD1B CD1D CDA CDAN1 CENPI CEP135 CEP192 CEP57L1 CES1 CFAP126 CFAP92 CH25H CHAMP1 CHML CHURC1 CLIC6 CNKSR3 CNOT1 COG6 COIL COL15A1 COL4A1 CPXCR1 CRIP1 CRTAC1 CST8 CWF19L2 CXCL1 CYP17A1 CYS1 DACH2 DCLK3 DCUN1D1 DEFA4 DENND11 DGKB DHCR24 DHX40 DKK1 DNAAF4 DNAJB8 DNASE1L2 DOCK3 DOCK4 DYNLRB2 DYNLT2 EDNRA EFCAB12 EIF2AK4 ELAVL2 ELMO1 ELOVL2 ELOVL6 ELOVL7 EMCN EPAS1 EPHX4 EPN3 EPS8 ERI1 ERLIN2 ERMN ERN2 F7 FADS6 FAM50A FARP1 FAT4 FBF1 FBN2 FBXO34 FFAR1 FGD4 FMN1 FMO5 FNDC11 FOXP3 FZD4 FZD5 GALNT16 GALNT9 GATM GFPT1 GLDC GLRA2 GLRB GLS GMFG GNAO1 GOLM2 GPAM GPR153 GUCY1A1 GYPA H4C2 HAS3 HBD HCAR3 HEATR5A HERC2 HHAT HHATL HLA-DRB1 HSPH1 HTR1B ICAM4 ICOS IGF1R IL1RAP IL3RA IL4 IL5 IL6ST IMPDH1 ISOC2 ITSN2 JAML KAT6B KCNA3 KCNJ10 KCNT1 KIF24 KIF5B KL KLF11 KLF17 KLF3 KLHDC2 KLK7 KRT77 KRTAP1-5 KRTAP10-12 KRTAP13-2 KRTAP4-1 L1CAM LAIR1 LAMC3 LCN15 LGR5 LILRA3 LIMK1 LRRC3 LRRC8B MACF1 MCOLN2 MED16 MED27 MEF2B METTL25 MGAT5 MICALL2 MIER2 MIPOL1 MLF2 MNT MRE11 MRPL14 MTCL2 MTF1 MYB MYLK MYO6 MYSM1 NBL1 NCALD NDUFB1 NDUFS7 NEIL3 NELFA NF1 NF2 NFKBIB NGF NHERF4 NHLRC2 NIPBL NKAPL NME9 NOSTRIN NPM1 NR2C2 ODF2L OGG1 OLFM2 OLFM4 ONECUT1 OPLAH OR10W1 OR13H1 OR1F1 OR1S1 OR2M7 OR3A1 OR4X1 OR51E2 OR52B2 OR52B6 OR56A4 OR5T2 OR5V1 OR6B1 OR7G1 ORC1 OSGIN2 P2RY2 PCDHA12 PDE4C PDE6G PDPN PDXK PDZD7 PER3 PEX11A PHLDB2 PIGR PIK3CA PIK3CG PIK3R3 PIM1 PIN4 PKHD1 PKP3 PLB1 PLCB1 PLCL1 PLEKHA5 PLEKHG1 PODN POLR2L PPM1A PPM1D PPP2R2C PRIMA1 PROCA1 PROK2 PROS1 PRRX1 PRSS38 PSAT1 PSG7 PTCD2 PTCHD1 PUM2 RAB24 RAB37 RAI1 RALGAPB RASA2 RBM24 RBP1 RC3H1 RCC1L RCVRN RFX2 RHOH RIPK4 RNASE10 RNF128 RNF130 RNF8 RPH3A RPL31 RPL37 RPL38 RPL39 RPS12 RPS21 RPS23 RPS29 RPS8 RTEL1 RTN4IP1 SARAF SATL1 SCAF4 SCFD2 SCN3A SEMA7A SERINC5 SERPINA6 SERPING1 SFXN5 SGSH SH3BGR SHC1 SIRPB1 SLA SLC10A1 SLC12A3 SLC15A3 SLC22A11 SLC22A9 SLC26A8 SLC28A1 SLC38A3 SLC41A3 SLC5A3 SLC6A13 SLC9C2 SLIRP SNAP91 SNRPE SNX9 SOHLH1 SOX6 SPAG16 SPATA31H1 SPATA33 SPIDR SPOCK2 SPRR1B SPTBN1 SPTLC2 ST6GAL1 STARD9 STON2 STUB1 STX2 STYK1 SYNPO2 SYNRG TARBP1 TARDBP TBX20 TCERG1L TCF21 TF TFF2 TGM7 THEMIS2 TIMP4 TJP1 TMCO2 TMEM38A TMEM87B TMPRSS11A TNRC6A TPM2 TRIM2 TRIM43 TSGA10IP TSHB TSSC4 TTLL12 TXLNG TXNDC2 TYROBP UBE2D4 UBE2N UGT1A8 USHBP1 USP16 USP40 USP6 VAMP4 VEZF1 VPS13B VPS13C VPS8 VSIG8 VXN WDFY3 WDR74 WHRN WNT7B XAGE3 ZBTB2 ZBTB5 ZFTRAF1 ZMYM1 ZMYND8 ZNF107 ZNF181 ZNF234 ZNF395 ZNF445 ZNF519 ZNF615 ZNF616 ZNF621 ZNF665 ZNF85 ZNF99 ZRSR2
Column: mmc1.xls-EBER-TAR-E0_p001_xls-Unnamed_4
Caption: Supplementary Table S1List of genes significantly (P < 0.01) differentially expressed upon EBER2 HIV-1 TAR expression in HEK293 cells

Genes (56): ADAMTSL1 ADRA2B B3GAT1 BEND2 BHMT2 BRK1 CCL17 COL4A1 CRTAC1 CYP17A1 DACH2 DCLK3 DKK1 EMCN FOXP3 FZD5 GFPT1 H4C2 HBD HCAR3 HLA-DRB1 ICAM4 KCNJ10 KLF17 LRRC3 MTCL2 MYB NPM1 OR1F1 OR2M7 OR3A1 PLEKHG1 PROK2 PSG7 RPS23 RTEL1 SERPINA6 SFXN5 SLA SLC12A3 SNX9 SPATA33 SPRR1B STX2 TCERG1L TIMP4 TMEM38A TMPRSS11A TNRC6A TTLL12 UBE2N USP16 VAMP4 VXN ZMYND8 ZRSR2
Column: mmc3.xls-EBER-TAR-E0_p001_dnCdk9_p001_in-Unnamed_7; mmc2.xls-EBER-TAR-E0_p001_dnCdk9_p001_in-Unnamed_7
Caption: Supplementary Table S3List of the common target genes of EBER2 HIV-1 TAR (P < 0.01), dnCdk9 (P < 0.001), and 7SK RNA overexpression (P < 0.01) in HEK293 cells

Paper: PMC5673678
